Gene lists read by software from the paper's tables and supplementary files (Rummagene). Names were converted to human gene symbols, whatever the organism studied; row order is not kept.

Genes (42): ADM ALDOA ALKBH5 ATP9A BCKDHA BRK1 CTDP1 DNAJB6 DPT ECE2 EGFR EPO FAM162A FGF11 FOXO3 GTF2IRD2B HILPDA HMOX1 HTR5A IGFBP3 KDM4B LOX MAB21L3 NCOA7 PFKP PGK1 POFUT4 PPME1 PPP1R3C RNMT RUNX1 SCD SEC14L2 SEC61G SHANK2 SLC2A3 SLC35E1 SUMF1 TMEM18 VEGFA WDR54 ZNF395
Column: supp_gkw811_nar-01903-h-2016-File010.xls-Suppl_table_II-Unnamed_8
Caption: SUPPLEMENTARY DATA

Genes (10): ATP9A BCKDHA CTDP1 DNAJB6 EGFR PFKP PGK1 PPME1 RNMT SLC2A3
Column: supp_gkw811_nar-01903-h-2016-File010.xls-Suppl_table_III-Unnamed_4
Caption: SUPPLEMENTARY DATA

Paper: PMC5100585
